Source: Rummagene, which extracts columns of genes from supplementary tables. Genes are given as human symbols even where the study used another organism, and not in the table's order.

Genes (45): ANK1, LRRC61, UXT, KRT36, PEX7, LILRA2, PKNOX1, EIF1, RCL1, ZNF721, RNF125, IL22RA1, ABHD2, TSPAN12, MAG, SIX1, HGF, ESD, HRH3, TRIB3, MIS12, CXCL6, FCER2, LST1, ACADL, AK1, MTCL2, ERBB2, SNIP1, SON, GPR107, MRPS15, SIGLEC7, SQLE, OR51E2, RRP7A, ICA1, HEATR6, HS2ST1, ZFAND1, LGALS8, BRSK2, COPG1, NR4A1, CASKIN2
Column: mmc1.pdf-79-TMEM8A

Genes (45): PSG9, FLVCR2, RPS6, MOSPD1, HBP1, MINDY3, ADAM22, KRT1, MTAP, NUDT4, IL6ST, TBC1D15, EDDM3A, SPATA6, EMC7, NSFL1C, DCLK2, SLC12A4, ZBTB44, CDK6, PI4KB, SUCLG2, HBZ, EEF1D, H4C11, DPH5, XYLB, CYTH4, EHD2, RAB35, GAREM1, NEUROG3, SYT13, EPRS1, TNFRSF9, PHC1, PLAUR, RPS17, FAM234B, TSG101, PPIL2, VPS26C, KRT37, CIRBP, DBF4B
Column: mmc1.pdf-80-RFC1

Genes (43): ALAD, LIN7C, DTNA, RPLP0, EFS, JAG1, SLC25A16, GP2, TGFB3, ADGRF5, SERPINA4, CNIH4, SCAF4, CDC42BPA, TRAPPC8, LRRC8E, EEF1E1, PRM1, TXNL1, PRDX3, MAPK1IP1L, HMGCS1, DCLK1, ACR, VCAN, PCTP, GDF11, TCF3, ZMYM5, LSM8, SENP5, SERPINA7, FRAS1, CD164, TMEM168, ESR1, FOXL1, ADARB1, STK24, NRXN1, SURF1, SEMA3G, NEFL
Column: mmc1.pdf-81-Unnamed_0

Genes (38): STX2, SERBP1, ZNF576, VRTN, SRGAP3, YME1L1, TST, ERO1B, VAMP4, HS6ST1, LRFN4, ATP2A1, SPTLC2, PDLIM5, RPS6KA6, KLHL7, EXOSC7, JMJD6, TSPAN9, CLSTN2, RPS25, PRKN, DLGAP1, ATP8B2, BRF1, GOLGA2, ATP5ME, ORAI2, TOX4, ZNF197, SEZ6L, CBLN1, HACD3, SSX2IP, KLHDC4, SNRPD2, SCAMP1, TSNAXIP1
Column: mmc1.pdf-82-RCN3

Genes (44): RANBP6, GK, HEMK1, SORBS1, RPS17, GGCX, NUDT11, ACSL3, POGK, ENTPD7, YIPF4, TNFSF4, RPL22, CASP6, NPPB, ADRA1A, ATP5PO, RPL14, NAT9, SEC14L1, PEAK1, LILRB3, PDE11A, PRKCI, HPS4, DUSP26, LEF1, NR2F6, MLX, OGA, MC1R, SLC33A1, IL2, SNX5, RPS16, MSRB2, RAE1, UTS2, METTL1, GPLD1, CEACAM1, SLC16A7, NHLRC2, RPL31
Column: mmc1.pdf-83-ARMCX6

Genes (43): ACAN, CACNB2, CD2BP2, SGCE, ELAC2, FXR2, TMBIM4, OXR1, THBS1, STYK1, TCF4, LZTS1, NOL12, S100A8, RPS10, HAUS2, RPS6KA6, NPC1L1, FUT1, DDC, SLC19A2, CEP290, FCGR2C, SLC7A1, FGFR1, LUC7L, PHF7, TAF1B, MYO1B, MAPK13, ELOB, POLD2, GLG1, HOXD1, GPS2, HAVCR1, NOL7, LARP4B, PTPRG, PAPOLG, MT1G, BCOR, RPL32
Column: mmc1.pdf-84-MPDU1

Genes (37): SLC34A1, PGLYRP4, SSTR2, MIOS, RPS3, F8, INAVA, IDI1, NECAB2, CDC42EP3, CDK19, RAB20, EIF3M, HLCS, HRH4, RANBP17, STK32B, CDC14A, CADM3, PGCKA1, FOXI1, FUT2, GREM2, YBX3, SCAPER, FH, TSHR, TIMP1, ZC3H14, INSIG1, MCL1, STARD8, LGALS8, PGRMC1, RPS12, NEDD4L, TRIAP1
Column: mmc1.pdf-85-KIR2DS2_KIR2D_S4_KIR2DS1_K_IR2DL3_KIR2DL_2_KIR2DL1

Genes (43): CDC73, ARG2, PPP1R3D, TMED2, CERT1, AGT, SUPT3H, MCL1, CCR1, LAMP2, DEAF1, PTPRZ1, PDCD2, NR5A1, KIR2DL4, SERPINB13, INHBA, CLUL1, CWH43, MYH13, PPIG, AVEN, PITX1, TFDP3, ZNF91, HACL2, CASP9, SLIT3, LAMC2, FYB1, ARHGAP29, AIMP2, PPP3CC, JUN, FGFR2, STYXL1, IVD, ISG20L2, SNX2, HUS1, ORMDL2, COL6A1, SLC22A3
Column: mmc1.pdf-86-SLC2A14_SLC2_A3

Genes (48): PARD6B, GPC4, DCN, ELF4, SHMT2, RNF139, IRS1, SRSF1, MBD2, VCPKMT, TP53I11, AMACR, GNAS, GFER, FBL, RPS6KA1, MAGEA4, MBL2, ORC5, SLC25A16, PTPN1, TOX3, GULP1, SETD3, SLC16A1, EMG1, ZNF432, ELP1, SMPD1, DEGS1, SF1, ACHE, EMILIN2, BAIAP2L2, NOS1, MT1G, IGK, TXNL4A, TUBGCP3, PCGF2, ATOH1, SH2D1A, TRA2A, AK6, BIRC5, PNISR, WRNIP1, FRMD4A
Column: mmc1.pdf-87-MPHOSPH9

Genes (47): MAGI2, KDSR, LYST, DIO2, FASTKD1, NCKIPSD, VWF, ARSL, TFAP2A, EPB41L5, LAPTM4B, RAB14, RTCA, ALCAM, EPHB2, DYNC1LI2, TNFSF11, EIF3L, BBX, IGFBP6, TUG1, RBM19, LPP, AUP1, DNPH1, CALU, KXD1, TNS1, RCC1, GTF2F1, APOA1, LARP4, BRME1, GGA1, VRK2, NR5A2, GH1, MED7, STX5, XRCC2, ORC5, TXNRD2, CATSPERH, KTN1, KRT10, SPATA20, DENND4C
Column: mmc1.pdf-88-TRIP6

Genes (32): BSPRY, LPA, IAPP, KLHL3, NAP1L1, TAS2R4, ADAMTS5, FAXDC2, ZNF335, PALLD, PAX3, DDX51, MRPL58, CCNL1, LMAN1, PTEN, IFNB1, ARHGEF17, DEPP1, TBCEL, GATA2, SLC67A2, VN1R1, UBE2I, UBE2J1, HAND2, RPS6KB2, ATXN3, SLCO1A2, UBA2, HSPA12A, HTATIP2
Column: mmc1.pdf-89-UBXN4

Genes (41): AIMP2, PRSS12, HMGB2, TADA3, IFNA16, CD84, LIPE, EVC, KMT2D, TTC22, PNMA2, STAT2, DRD2, RAB26, MN1, TPSG1, FXYD1, CXXC4, UFSP2, MMP27, TOMM20, DNAJB14, LCOR, TSEN34, FAAP24, PLA2G6, RNASEH1, BORCS8, FAM20B, NCBP2, ELL2, ZNF492, LMO1, NFIL3, TM4SF1, HMG20B, PLAG1, CLEC4M, ZNF407, RPRM, GRTP1
Column: mmc1.pdf-90-CSNK2B

Genes (44): TSKS, TGIF1, TMEM135, GPX4, NDUFAF3, DMPK, N4BP2L2, ZNF234, SRPRB, BZW1, RNF39, CCNO, PDLIM7, RAB28, OPCML, ATP9B, RNF41, MINDY2, CFAP68, BBS4, NOL7, TACR1, ABCF2, TPR, CACNA2D3, GNRH2, DDX6, UBE3A, KIF24, PLIN2, GATAD1, OPRM1, COL4A3, COQ7, EXOSC4, YRDC, CSF2, GH1, IMPG1, RPL38, OTOR, PTS, RBP3, HEBP1
Column: mmc1.pdf-91-TBC1D30

Genes (42): F13A1, GSTCD, SRPX2, EIF3K, RASA3, HTR1D, PANK3, NFIC, NKTR, NSDHL, CEP135, MYCN, MYOZ2, PDE6D, ALDOB, EFEMP2, MYDGF, HNRNPA1, SLC11A1, EIF1AX, HDLBP, TAX1BP1, DMBT1, HSD17B12, FSTL1, P2RY6, SCG2, IPO7, KRT8, TTF1, NECAP1, CSRNP3, FXR1, TM4SF4, BICC1, UNC50, ARL1, PRR13, TUBGCP3, FKBP15, KCNJ3, ARHGAP45
Column: mmc1.pdf-92-HIST2H2AA4_HI_ST2H2AA3

Genes (33): GRB2, CHGB, GNRHR, ENTPD4, TDO2, FDX1, CP, SHCBP1L, BEX1, NPL, JAG1, ZNF287, RAB11B, AKAP11, RNF220, TXN2, THOC6, TRAF3IP2, THUMPD1, VPS11, MAGEC2, SHFL, COL4A4, KMO, PRSS21, PRB1, ADTRP, HEYL, AZU1, REX1BD, CLCN3, CMAS, XPNPEP3
Column: mmc1.pdf-93-PGAP1

Genes (33): VAMP5, SLC7A8, PRMT2IP, GPR135, RPS28, ANKRD34C, ANK1, TACC1, PSPH, SLC8A2, TLL2, C2CD5, CCDC30, VPS13D, SLC25A32, ITCH, MRPL52, SHANK2, ZKSCAN5, NRCAM, FUT5, CFI, QRSL1, CDH5, PLK3, EIF4E2, MYT1, GALNT3, S100A14, RND2, TBX10, KCNH1, IL9R
Column: mmc1.pdf-94-LOC101060581_AGAP7P_AGAP_12P_AGAP6_A_GAP11_AGAP4

Genes (46): NOL7, PTPRN2, NBN, PHACTR2, ARMCX5, SLIT3, HIC1, SFI1, CWH43, LONRF1, CEP68, JTB, TXLNG, MPHOSPH8, NEU3, SSBP3, ABCE1, PRRX2, TRMT112, GPC3, EMD, NPR1, PCDH9, THY1, ARPC5L, TPI1, TSPOAP1, LYL1, BOK, GPR107, DNAJC4, PDIA6, ARMH3, MARK3, INPP5K, TUBB3, TSPAN14, ZNF423, SMC4, NUDC, F7, PPP6R2, SNAP29, CDC27, KIRREL1, RNF19A
Column: mmc1.pdf-95-PABPC3

Genes (36): MYL11, TRIT1, IQCK, MIEF1, CRISPLD2, PDLIM3, ZNF223, HUS1, ZDHHC24, RBPMS, FOSL1, PFDN2, HIRA, BRPF1, HNF4A, SNAI1, ENPEP, AP4S1, UBE2B, MCTP2, CPLANE2, STIP1, OGFOD2, FERMT1, H3C2, FGFBP1, BMPR2, RCOR1, SIAH1, RMND5A, CFAP74, PIK3R1, CCT2, CA12, PRRC2C, PHLDA1
Column: mmc1.pdf-96-ETFDH

Genes (38): ENTPD5, SS18L1, PSMD4, MANF, ACACB, VSNL1, SCN10A, SLC37A4, BPY2, ZNF394, RBM15, PDE6B, CHI3L1, MAST4, TMEM208, KRT6B, GPX2, TAF9B, ADPRM, CXCR2, UBE2J1, ATF7, KLRD1, GABPA, LTB4R, MGAT4A, GNAT3, TTR, ASH2L, SLC12A4, PPEF1, MINAR1, NFIC, ARL6IP1, ALDH6A1, ACRV1, CHRNB4, PEX19
Column: mmc1.pdf-97-Unnamed_0

Genes (42): PSG6, P2RX2, EMC6, ACSL3, CSTB, NOX1, RALA, EXPH5, CCT6A, GTF2H3, KLHL12, REV3L, CTNNB1, ASPA, LYVE1, EPPK1, CLPP, GBX1, MCL1, HSDL2, GLRX3, CCNT2, HTR4, HPX, TCF20, SLC8B1, ADAM9, GFRA3, TAF12, PAPPA, TCF4, MRPL20, DDRGK1, AHCYL1, DDC, ATP8A2, GDF15, HOXB6, TRAM1, SSBP2, PRDM9, RPS18
Column: mmc1.pdf-98-RNF41

Genes (32): ALG12, COL3A1, APOBEC2, PPP2R1A, PHLPP2, ACBD3, SDHD, NABP1, RSRC1, MAML3, SBF1, RRAGD, TLE4, NUDT21, ST13, EMILIN1, PCNA, L3MBTL1, RPS15A, IPO7, CEP350, CUTC, OSBPL7, TFPT, TUG1, HNRNPL, KIR2DS5, GYG2, GRM1, TNFSF9, N4BP3, ADH7
Column: mmc1.pdf-99-LOC101928457

Genes (45): RBM5, FBXW10B, LETM1, DNAJB12, RSL1D1, TOMM20, CDK2AP2, PAPOLB, SAR1B, SLC66A2, PDGFRA, MOG, AP3B1, CEP85, AZIN1, PPFIA1, DSG3, THRAP3, SOX4, TCF25, TRA2A, GNL3L, SPX, CKLF, PCSK2, NUP54, FGF1, MRPL48, DDX4, HSD17B4, RPS7, LGSN, CRHR1, MTAP, EPHX3, PVR, PGF, REX1BD, KDM5B, TSR3, ATP6V1G1, KIF5C, EHF, COPS8, GJC2
Column: mmc1.pdf-100-BAG3

Genes (51): RPL8, FLCN, TMPO, PLCH2, FAM149A, OLFM1, RAD17, SPAG9, TAPT1, NKX6-1, DDX49, NAP1L1, CDC42, FECH, HPCAL1, CCKBR, HIP1, CC2D1A, NME1, KCNB1, RARB, EPS8L1, KPNA3, AFM, ITGB4, MMP28, TFB2M, POM121L2, ZNF391, SMU1, PSMD12, MRM2, CHMP5, TAF1, ENTPD1, TFR2, KCNG1, EFHC2, PITPNM3, APLP2, KAT2A, GYG2, AOC2, SEC23IP, CDK19, CHAD, ZMYM6, TRMT61B, MBTPS2, HGF, ALDH3A1
Column: mmc1.pdf-101-KIF3A

Genes (44): APOA2, BEAN1, SET, CYP2D6, PCBD1, EIF1AX, PDCD10, STARD5, EFCAB11, OXA1L, CYB5A, YIF1A, ZMYM1, MRPS30, CAT, TRAK2, UQCRB, RAB9A, KIR2DL3, TMEM47, CMC2, GRIK5, GUF1, MAN2A2, CRYBG3, CRY2, EBAG9, SVEP1, CIAPIN1, SYNJ2, TMPRSS4, B3GALT1, HPGD, TAS2R16, AGO3, FSD1, COX7B, PDCD6, ELP3, CRNKL1, LYSET, SRSF7, RRP1B, ZSCAN12
Column: mmc1.pdf-102-LYST

Genes (43): STIMATE, PCDH17, DZIP1, NOP2, GOSR2, SORT1, MYLK3, ANKLE2, TAS2R9, SRRT, UBAP2, IL20RA, PIGL, KRAS, TMEM38B, HS3ST3B1, LRIF1, RETSAT, RAD51D, KMT5A, EIF2S2, GCK, TUBB2B, SLC6A3, NADK, CYP27A1, SAP30, RIPK2, RPS5, WDR48, SERINC3, EIF1AY, TP53I11, UBE2D4, ASB6, PTPRN2, PBX3, STRA6, SENP6, TSKU, NTRK2, GRPEL1, HNRNPC
Column: mmc1.pdf-103-KCNA5

Genes (52): CYC1, CLK2, SLC2A2, CLDN18, TIMM9, FCGR2C, KCNJ6, NUDT21, CLEC1A, NUCKS1, SEL1L, TCEAL1, GJD2, EPHA1, BTNL8, PICK1, SFPQ, ATG12, MDM2, BORA, TSC22D2, PMM2, FGF18, ACOX3, KCMF1, COX7A2L, MOB1A, PEX1, COL6A1, TXN, MCOLN1, DCTD, KCNMA1, REXO4, MAP1B, BCL2L1, SRSF3, ZNF160, UQCRC2, PBRM1, SIAH1, POLR2G, NAA50, RHEB, SPAG8, EVL, ZFP36, PHF3, GYPA, PUF60, ZFR, HMGXB3
Column: mmc1.pdf-104-PPP1R15A

Genes (49): ALG13, NYX, CPB1, COL1A2, TSSC4, SIM2, AFF1, SUN1, IRAK4, CDKL5, CROCC, DNMT3L, SEMA6A, MAP7, EBAG9, DNAJB1, USP46, EXO1, ALDH1L1, LRP4, ATP10B, RBM5, RC3H1, KPNA1, ANKZF1, LCMT2, TOP2A, SGSM2, BCL2L2, PCOLCE, CEP250, RBM19, FABP5, RHAG, MRPS28, CORO1C, FLRT3, MPHOSPH10, CCNT1, OR3A1, RPP14, SNX13, PPM1F, CEP63, ARHGEF2, NHLH1, TPM2, PLXNB2, ERI2
Column: mmc1.pdf-105-SARS

Genes (43): SHC2, SSR2, TPD52L1, PHLPP1, ACTN2, VAV1, SNF8, ELOC, TIMM17B, SLC25A36, RPS6, SDHC, PIK3C2G, RAC2, LAMA2, DDX18, NRIP3, CRYZ, MYO10, SOCS6, CLN5, BBS4, KDM4B, MAF, CD34, CTDSPL, MRPL33, RPL22, AIMP1, KCNG1, MAU2, GLYAT, SLC4A7, RHBDL1, CEBPZ, LILRA2, MMRN2, PSPC1, SLC8A1, CDKL5, ARL2BP, NMT2, TUSC3
Column: mmc1.pdf-106-ERAP1

Genes (42): KNOP1, WDR13, VGLL1, NEB, GPLD1, DUSP1, S100A13, SGSM3, ZNF549, ESR2, ATAT1, FCAR, PXDN, IKBKE, RPL19, CDKL2, VAC14, CHRM4, NPY2R, TRAPPC11, COX7C, NDUFB5, NOS1AP, LUC7L3, STK24, CLEC1B, RFNG, ODF1, STK4, POLR2J, TEFM, ZNF609, HMGCR, BAG5, MAX, UBFD1, UBQLN4, ZNF24, ITGAM, UQCRQ, UBE3B, MAPK8IP2
Column: mmc1.pdf-107-EMC1

Genes (42): OGA, AMBRA1, SERP1, GGA2, FAH, SPOCK3, POLG2, HOXA10, CCN1, RPL6, LACTB2, PSMD13, INS, PODNL1, CXCL2, MAPKAPK5, RAB2A, ATP5MG, PTPRF, SULT1C2, ATP2B2, UGT2B17, OGN, BTF3, EIF4G1, WHRN, TRAF2, LYZL6, BBOF1, PSMC3IP, PIN4, DOLPP1, IDH3B, SLC49A3, ST13, MTPAP, RBPJ, TBC1D5, IFI16, MCMBP, SH3GLB1, CCRL2
Column: mmc1.pdf-108-BTNL3

Genes (39): CD40, TAF6L, TSHR, MEF2A, SYCP2, CCNL2, ZNF155, SPOCK3, DENND1C, COL6A1, PYCR3, PEX7, PRAMEF11, LEFTY1, HNRNPH3, TIAM2, SEMA6D, MEF2C, ATRNL1, GABRD, ZNF7, CYP2C8, CYP2A6, CASP2, ABLIM1, ACP5, SLC9D1, MAP2K2, MTNR1B, SERP1, SNED1, CNTLN, RPS12, FOXA2, RAP2A, TRIM14, TNNI3, MRAS, FUT9
Column: mmc1.pdf-109-ARG1

Genes (44): TOMM70, NPY, TACR1, RIN3, RNF24, ATP6V0A2, FIP1L1, VPS37A, NUDT18, ENO1, CHMP2B, TESPA1, CRP, VCL, CCNJ, CCDC181, TMEM121, SRPK3, RPL27, BBIP1, CLDN6, SIGIRR, CIDEB, PTDSS1, NCOR1, ARHGAP32, NDST3, PDIA3, ERG28, PTP4A1, CALB2, FN3K, GCFC2, RFK, LGR5, C2orf68, PTGDR2, NDUFA10, STK38L, VDR, HNRNPC, MACROH2A1, USE1, POT1
Column: mmc1.pdf-110-CXorf21

Genes (43): PLA2G6, NEU3, AKAP5, GNAT1, EIF2B4, TUBD1, HSPD1, UBXN1, C19orf53, FBXO46, CH25H, SUSD4, C1orf216, ZFR2, OGG1, CREB3, AQP3, FNDC4, ABAT, NAV3, VENTX, SPSB1, SRRM2, DAZAP2, HADH, PLAUR, ALG9, SSTR5, ARHGEF10, RMND5B, DUOX2, ELOC, CEACAM7, UPK1B, MADCAM1, FH, AKAP7, INHA, NCAM1, ESR1, COL8A1, MAT2A, GRIA4
Column: mmc1.pdf-111-CACNB2

Genes (47): DGKI, FBXO38, AMELX, TSPY1, APAF1, FOXL2, B4GALT3, MED12, PCM1, TBC1D9, SH3BP2, CDH11, PARP6, TIMM17A, COX20, MPP2, CFAP410, CYP3A4, GLRX2, SHARPIN, ITIH2, UBE3A, RPS4X, FUT2, CD24, PKP3, PFDN1, ADGRL3, ALDH3B2, EPHA4, PXDN, COLQ, SERINC2, CCR10, ZSWIM1, CDHR5, TMED2, NIPA2, ATMIN, ANP32B, GFRA1, DESI1, LRRFIP1, CHST2, RIN2, CDK13, RDX
Column: mmc1.pdf-112-RPL18

Genes (49): SQOR, VAMP4, TSC22D1, GRK3, CWC25, H2AX, SCAF8, CACNG3, PGLS, ABCC5, GPAA1, TAX1BP1, RASL10A, LDAH, DTNA, DDX28, POU4F1, CDC42EP3, SLA, RER1, FKTN, CXCL14, TLK2, PANK3, TRMO, DDX11, EIF1, PIGC, ANKRD40CL, CIB1, RGS10, REEP1, PDCL, HSPA5, UBAP2, CPAP, CD84, YKT6, ATP6AP2, TBXA2R, TOMM70, KLF3, KLF12, SLC6A8, DNAJC15, THSD7A, EDEM3, PRPF18, STUM
Column: mmc1.pdf-113-KDM5B

Genes (38): NFE2L2, ROCK2, EHMT2, KIF13A, IL18, SNRPB, TEX30, ARHGEF9, EHMT1, BAX, CD14, PRDX2, STX6, SLC35D2, MRTO4, SNX13, DNAJA4, HMGCR, ISCU, P2RY2, H2AC14, ZKSCAN8, PRKAB1, CYP2A6, E2F3, BHLHE40, RB1CC1, SFTPB, LILRB1, NPC1, LASP1, EHD1, HFE, CDSN, HTR1A, ZNF814, ADO, NFATC2IP
Column: mmc1.pdf-114-LTF

Genes (42): RPF1, GALT, MECP2, ATP6V1D, FAM114A2, GPR35, PSPN, ZNF135, AVL9, DIMT1, USH1C, CYTIP, PFKFB1, RO60, LCOR, EEF2, SFI1, LIPA, IFT20, AAMDC, GNAI3, PRKCA, VAMP1, SCAND1, PSMD4, RGS3, DNAJB12, NKX3-1, CXCL12, CYTH2, PGRMC2, RGN, PRPH2, TNFAIP8, PGBD5, HOXD9, EIF3F, ZBED4, MACROH2A2, MLH3, RAB40AL, ZZZ3
Column: mmc1.pdf-115-MAST1

Genes (31): DEFB126, ME3, LYPLA2, GAB2, FBXO4, PPDPF, SRSF10, EDDM3B, EEF1D, NUBP1, FBXO31, HSPA13, SNCA, POSTN, QRSL1, ARFRP1, BNC1, ERCC6, SHQ1, INVS, PTPRD, CSF2RA, PCM1, LRIT1, VGLL4, MLN, GPLD1, IGF1R, MAP2K6, TIMM8B, PTPN1
Column: mmc1.pdf-116-Unnamed_0

Genes (46): HAPLN1, ZCCHC8, WHR1, EPM2AIP1, NR5A2, HNRNPH3, CTDSPL, PARL, KPLCE, DDX42, RMND5B, SRSF3, RASSF1, CAMK1G, ABCC4, RAD23A, RALGPS1, MEAK7, CHTOP, DLG3, ACKR4, ARFGEF1, CAVIN2, LST1, LIPC, ASB7, TNPO2, RPA4, NAGA, SLC16A8, SPON1, TGFBRAP1, DST, RPL12, NDUFAF4, VDAC2, MAPK11, C1orf116, ZNF12, TRAF6, DYRK2, PDCD11, TRIM66, TTC12, BAZ1B, SPAG7
Column: mmc1.pdf-117-MLEC

Genes (44): GK, JHY, CHPF2, MPHOSPH6, TCF4, ARHGEF16, IPO5, EDNRB, GABRA5, KYAT1, IL17RA, KIR2DS4, ITGA7, MOBP, STAG2, PAICS, IL2RA, UPK3A, SPIN1, RAB40A, CDX1, RBCK1, FBXO3, ZFPL1, GOSR2, COIL, RLBP1, GLRX3, GLS, C2CD2, GSAP, GALE, LGI2, PKNOX2, NUDT6, ATP6V0B, MTHFSD, GALNT8, ZNF576, NDST4, RPS10, KHNYN, PRUNE1, SMIM8
Column: mmc1.pdf-118-ZBTB17

Genes (45): SH2D3A, SNW1, DUS2, HNRNPH1, MED16, HSPBP1, SCRG1, ABCB1, MAGEA1, BAG4, HSPA14, HAL, KLKB1, EWSR1, RMND1, NAPG, HCN4, FGFR2, GPD1, PGRMC2, AKIRIN1, SLC6A2, INTS8, IGF1, LSS, CA4, DZIP1, TMEM212, SLC9A8, CAMKV, LPP, EPN3, FECH, UBA52, NMRK1, IDH1, PDGFB, SQLE, BDKRB1, ELMO3, ERAP2, N4BP2L2, GPR137, POU3F1, JMJD4
Column: mmc1.pdf-119-KDM6A

Genes (45): GTPBP4, ZNF324, CDYL, SLC13A1, MYH2, TPST1, BCAS1, OR2W1, MAPK8IP3, SLC7A9, SLC30A10, EIF1, PLA2G5, TAF1D, LPCAT3, MED27, SLC23A2, TMEM126B, SYMPK, MR1, PCNX1, N4BP2L2, ZNF211, PEX10, MRPS35, WNT7B, GABARAPL2, AR, PAK6, RBBP6, SCGB1D2, ACTR3, TXN2, POU5F1B, MILR1, VDR, PIGN, TMX1, PLGRKT, MLC1, MFGE8, BCR, SLC35H1, SOCS5, ZKSCAN1
Column: mmc1.pdf-120-Unnamed_0

Genes (37): IGFALS, GID8, DLAT, ALPG, GLT8D1, GTF2IRD2B, PTPN1, NEFL, CHD4, KRT4, COX6A2, NCKAP1, SATB2, COL13A1, SMCHD1, WDR70, HS3ST2, OR2C1, NR1D2, ZFTA, GABARAPL1, ARID4B, CFHR4, CSNK1G1, GNAS, SLC35A2, SLC31A1, DNAI1, ADCY9, KLF4, SCT, HIGD2A, C6orf62, CABP5, PTPN21, SSPN, UFL1
Column: mmc1.pdf-121-CYP4A22_CYP4_A11

Genes (42): INPP5B, MEF2A, FBXL8, MTUS1, DNAAF11, RPL22, PLXDC2, PVR, SIGLEC6, MSL3, TANK, HLF, WHR1, DDX18, LATS1, CST4, DHTKD1, EIF2S1, STAG2, ZNF358, COX5B, NEMF, ARMC8, ODR4, RPAP2, U2SURP, ZNF529, ICA1, HOXB9, LY96, ATP6AP1, SLC26A3, EDNRB, WDR73, DFFB, COX4I1, AMBP, IFT88, FAU, KCND2, TAOK3, RASSF9
Column: mmc1.pdf-122-NR1D1_THRA

Genes (49): SKIC8, ZC3H15, CSNK2A1, RNGTT, STX16, GJB1, BMP7, RPL38, SOX3, CNIH1, ARMCX6, BABAM2, PLXNB3, SEMA5A, PRKDC, HIC2, R3HDM2, MOSPD3, KMT5B, MYCN, CRELD2, EIF3J, ELOA, KAT5, DDX28, LAMTOR3, SLITRK5, PPA2, ACSL3, KDM4B, CDV3, DDX54, CCDC177, FGF3, CDK8, MBD4, TPMT, DUSP6, RANBP2, SLK, SLC12A6, KLHL27, ACTR5, EXOSC4, PCSK2, FCGBP, SZT2, RDH8, CUL2
Column: mmc1.pdf-123-EIF2B5

Genes (48): RIT1, PEX16, CDK19, HCRTR2, RPS27L, COL9A1, MCTS1, UTRN, PAX4, BCAP31, ANKRD49, CDKN1C, CTNND2, CLEC11A, SNX4, RPL36, SMR3B, SNCA, COL4A3, GPATCH2L, TOR1A, SPART, SORT1, JMJD6, CCN4, RGR, ITGAM, DLG3, VSIG4, PEX11A, SIGMAR1, C1orf35, FBLN2, BMP6, SLC48A1, CD27, RDX, MYG1, FOXP3, MAP3K7, SLITRK2, DDX18, ZNF516, EID1, FEZ1, MAP9, MGST2, APH1B
Column: mmc1.pdf-124-LCT

Genes (51): EGR1, NCF2, TAF6L, PRMT5, GNG3, KRT83, ZNF706, MTNAP1, SLC36A1, LAMP1, SEC22A, NRIP1, TPM2, CCDC90B, FBXO40, C1QTNF1, CDKN2D, SOWAHC, DOCK5, PICALM, SLC13A4, LARP7, CPT2, RPS14, PROZ, G6PD, ZNF711, ASB13, NDUFB6, MYL7, IRX5, HOXA10, LIAS, ZW10, ENTPD1, SPTLC2, UBE2J1, RYR3, TRO, MAN2A2, NAMPT, ATG12, MPZL1, SNCA, PLAU, UGGT1, PSG9, GRSF1, SART1, TMPRSS15, ZCCHC4
Column: mmc1.pdf-125-NPEPPS

Genes (42): MPC1, ZNF79, SLC17A1, MRPS33, PSMA5, SLC6A2, SPATS2L, MYH14, MON2, SLC1A3, BAZ2A, FCMR, RPS4Y1, CBARP, ATP7A, ATP4A, PLAGL2, EIF2S3, CHD5, PHOX2A, HOMER2, DNAJC12, CYP2E1, OSMR, EMC2, DMAC2L, FBXW2, GRIA3, NTRK3, PMF1, SPCS3, HPS1, SQSTM1, SLC25A13, CACTIN, NSD3, PADI1, APPBP2, MAVS, ZSCAN2, NFATC3, DDX21
Column: mmc1.pdf-126-NEMP1

Genes (42): MLX, HMX1, MUC5B, NRP2, CCNG2, NCOA3, URGCP, HOXD10, RAP2C, ACTL8, BRD3, KDM5D, STAU2, HIGD2A, TBC1D1, OSER1, CEACAM21, DNAJC7, TXNL4B, MAP2, PHB2, POPDC2, LETMD1, TAF11, MYH8, MRPS12, BRD2, TMED5, MSH3, PRPF6, GON4L, TSPYL2, ABCA8, TMEM134, TRPV4, NAV3, LRRC14, DUSP21, FAM193B, MAFG, GNE, SARAF
Column: mmc1.pdf-127-MKI67

Genes (44): MYH11, EIF3B, PIN4, WASHC4, NEBL, CARD14, IER5, NPHP4, ST8SIA5, RGS12, GPD1, RAB33B, EXPH5, TULP3, GRHPR, ZFY, EIF1B, CYRIB, YY1, GARNL3, STX7, CD160, TBL1X, MUC5AC, RAC2, MRPS18B, OPA1, FKBP8, HEATR6, CFLAR, MALT1, PCIF1, GHITM, SFXN1, CDC123, AGXT, VAPA, TLR2, PITPNC1, RRP8, SNRNP27, KYAT3, CSF2RA, CASQ2
Column: mmc1.pdf-128-SRP72

Genes (41): HTR2A, CFAP44, PI4K2A, OSM, HIKESHI, AMPH, PCDH12, APMAP, FNDC3A, SSNA1, AFDN, PPP2CB, NKIRAS2, PIAS1, PSMD13, TTC22, RBM39, SPRING1, GTF2F1, STXBP1, GJC2, RAD1, NUP58, POLDIP2, SPRED2, IFNGR1, RPLP0, SYNCRIP, PHKA2, TF, ABHD10, NLRP3, B3GNT3, CTDP1, MYBBP1A, GALNT1, NCAPG, DEFA5, AAGAB, SFMBT1, DTX4
Column: mmc1.pdf-129-PCNX4

Genes (41): JARID2, SLC6A6, SHMT2, GPR153, JMJD6, CHTOP, TSHB, INTS5, OPN1SW, PCGF3, JTB, TYK2, KCNQ4, MAP2K4, DICER1, ERBB4, KHDRBS2, DAB1, SIK2, TPI1, MRPS22, ACTN3, RCAN2, TUBB4A, HEPH, EIF3G, DPYSL4, FUS, ZNF280B, PPFIA4, MRM3, AIFM1, C1QBP, KMT2A, SETBP1, BPNT1, SMAD2, KIF21B, TPTE, MYL5, RPL11
Column: mmc1.pdf-130-SNTB2

Genes (47): NPR3, TUBGCP2, IHH, PFDN5, NONO, HIPK3, PACS2, POMC, WDR19, DLX2, PBX1, NR2C1, FMOD, AKR7A3, PRG3, GRM5, CCN5, IFNA7, NDUFB7, PSMD8, SOX4, PIBF1, GCDH, LIN7C, SNX2, STOML2, IGLL1, ARID3B, EPS15L1, GUSB, STK17B, WNT8B, PDK2, S100A13, CASP1, TLR1, COX7C, UBE2J1, PLAA, TMEM70, CDC14A, EIF2S1, PTH1R, DCLRE1B, ABHD4, PIWIL2, PAPOLA
Column: mmc1.pdf-131-C1QBP

Genes (41): GK2, CHUK, PEX12, HSPA4, CHD1L, HNRNPD, GAS1, SEC24A, IPO5, RBMX2, CPQ, TFPI, IL27RA, FIS1, ABHD6, SHFL, CMKLR2, GPM6B, PSMC3IP, TEK, RWDD1, IKBKE, ZMIZ1, BICD2, TTLL4, TBC1D30, KLHDC8A, RPLP0, CD4, LST1, AGFG1, AK5, TRPV2, SOCS5, REEP5, CDK7, NMD3, DCTN2, PLXNA2, DCTD, UFM1
Column: mmc1.pdf-132-AZGP1P1_AZGP_1

Genes (50): PPP2R5C, ACOT9, DMP1, TFAM, IPO7, DUSP5, ATP6V1C1, GUCY2D, CPOX, CDA, GPR176, ABCE1, WBP4, SETDB1, BET1, SRSF7, EIF4B, ITPKC, MPPE1, DDX41, COL8A2, VWA8, CLTB, IRGC, VPS52, PKNOX1, PTGER3, SND1, ABCG2, IQCB1, KCTD3, ATG9A, ANP32B, PHF3, ZNF277, PAFAH2, NPAT, MAP3K13, ZNF16, H4C5, ELOVL5, CRBN, COPB1, ROCK1, MPL, ASPSCR1, LY6G5C, RPL7, TMEM259, MED14
Column: mmc1.pdf-133-BNIP2

Genes (39): BTBD3, BLK, GPC1, HDAC3, FOSL2, MRM2, SS18, WWP1, PLCH1, FAM162A, RRP12, GLG1, MPST, TAS2R10, XPNPEP1, SMARCA1, CTH, EXTL3, FOXE1, SLC2A1, BTAF1, RAB3IL1, ACSS3, HOXA1, MRTFA, MAPT, NONO, LGI1, MRPS16, FMO2, ELOVL5, CYP2A6, ALPL, SLC16A2, IFT38, MATN1, PAK3, LRIG2, ZBTB6
Column: mmc1.pdf-134-ZIM2_PEG3

Genes (47): HUNK, MAPRE1, AMACR, RPS6, SHOX2, SFSWAP, MRPL15, UBE2G2, SEPHS2, SCRT1, KAT6B, TTC4, PLCB1, MBNL3, KRT6B, HNMT, ICAM5, CSF2RA, RET, LRPAP1, KERA, GDF9, SP110, PPP1R3A, SLC25A11, ATP6V1C1, FGF7, ETNK1, CRHR1, ADAMTS6, HLX, MS4A2, CHD4, CYB5R1, SLC16A1, HTR2A, MIF, CDK5RAP3, SLC6A15, LILRA6, FEZ1, PPP1R14B, ACP1, SLC4A1AP, IGH, VAC14, CSTF1
Column: mmc1.pdf-135-NR4A2

Genes (52): NCBP2, XPNPEP1, HES2, IL6ST, SNAPC2, SLC25A10, FAM131A, PDGFB, GPR87, FAAP100, DMD, PCNP, ATXN10, SLC10A2, CDC37, KIAA0753, H2BC11, SAT1, ITGB1, IMP3, HSPA9, JCAD, RPS14, EDA2R, CPT1A, ST14, RBBP6, DOK2, GABARAPL1, PRR7, SLC24A1, LAT2, STRN, HNF1A, SPIB, ADAM23, ZNF507, GLP1R, KCTD12, COA1, TEX10, NDUFB1, RAB3B, MAPK6, FCGR2C, KLF8, SYCP1, KIAA0586, TMEM258, KLHL35, LMO2, SRSF11
Column: mmc1.pdf-136-LIN7B

Genes (44): MCM3AP, PRDM14, SRRM1, CNOT7, RNF13, ZHX3, ARHGEF15, KLF9, CDH10, DDX49, KCNJ14, RPS29, FMO4, NAB1, MCL1, OBI1, NUP50, MTF2, SH3TC1, APOM, NACA, ATXN7L3B, SECISBP2, PGLS, RPLP0, CETN3, TMEM165, AP5S1, LGALS8, SNTB1, SHC1, SRPK2, RAD51C, FZD9, XK, ADM2, WDFY3, GFER, DBT, RANBP3, MTMR4, ME2, ANKS1B, CDK10
Column: mmc1.pdf-137-GNAT2

Genes (50): ARID1A, CEP43, PRSS8, CCDC85B, LCMT1, POLR3F, CAMSAP1, KEL, MYO15B, GABRQ, VDAC3, TNNC1, EML2, MYO5C, HNMT, KRT75, TBL2, EHBP1, NRF1, MAB21L2, HIP1, UBE2H, PAFAH1B2, UBE2D4, NAMPT, NUFIP1, LDLR, COL4A6, HSP90B1, C1D, MALT1, BCL2L11, BTF3, SLC35E1, C4BPB, PNMA1, HNRNPH1, SNCAIP, PCLO, CDC16, CDH8, FANCL, RPS24, EPHA2, ZNF276, IFNA5, P2RY13, MOK, ANKRD46, FAP
Column: mmc1.pdf-138-CMA1

Genes (42): TLR6, AHI1, IFNGR1, ERVMER34-1, RPLP0, CD248, HTATIP2, DPH2, FGB, CIB2, TESK2, TRIM33, TRMT5, GFRA4, CHRNB3, PATZ1, AXL, CELF1, ZNF84, TM4SF1, ERGIC3, CHMP2B, TBX10, MTF1, THAP7, SLC50A1, SEZ6L, CHRND, PCYOX1, DBT, SNAP23, ATP5MG, SLC1A2, AVL9, MYL12A, DPY19L1, GCC1, SPHK2, HAUS3, REG1B, PRSS2, GEMIN2
Column: mmc1.pdf-139-VWA5A

Genes (43): ASS1, FABP7, SGSM3, OGFOD2, CDKN1C, ECH1, SAR1A, COL11A2, CCNT2, ZNF280A, MBOAT7, RPS15, TRPA1, CASP10, UBR4, MTERF4, CCDC82, TDRD12, PGPEP1, MARCKSL1, DIDO1, FARSA, MATCAP2, SETD2, GRK6, PPP1R7, CDHR5, EGFL6, HIGD1B, GRIK1, CDS2, EIF4E, WDR1, HINT1, HSPD1, RPL39, AATF, NDUFV2, SRP72, PNO1, IL17RC, TERF1, POU4F3
Column: mmc1.pdf-140-ETNK2

Genes (47): RNGTT, CLTB, EXOSC7, AFF3, RBL1, SLC9A2, UGT2B15, SEC24B, CD1A, WDFY3, PTPRA, POLR2F, WDR1, GAK, MAP4K3, EIF4A3, COL5A2, NDEL1, ADH1A, ALPG, HSPA9, KCNJ1, DONSON, GOLGA2, HNRNPR, RUNX1T1, ZBTB40, CDX4, C10orf95, COL4A3, THAP4, CXCL5, RPL36AL, MTDH, DDX50, CELF2, FKBP15, CYP4F8, CDC14A, GPR137B, SIRT3, PLEKHA1, SEL1L, ATP5MG, DCTN6, DUS2, MAGT1
Column: mmc1.pdf-141-APLP2

Genes (51): RNASEH2B, KLHDC2, LST1, MECOM, PTGER1, MAP1LC3B, ACRV1, CLEC4M, PTH2R, RHOT1, ANGEL2, NCOA6, CA7, DPY19L4, COLGALT2, PI4K2A, NAGLU, SF3B5, DUSP6, BBS10, DNAJA3, NPR3, SRSF11, NOL3, C1QL1, CDC14B, EIF3D, USP16, ADA, RALBP1, CSRNP2, CROCC, GSK3B, GTF3C2, FSCN3, IQCB1, ELP5, LEPROT, MTMR14, KDM4A, TMCO1, WDR91, AARS1, CCDC85B, APOBR, RAD51B, CAST, CHST1, RAB40B, LAIR2, CASQ1
Column: mmc1.pdf-142-NANOG

Genes (42): TFCP2, FAM131B, GRIN1, STXBP6, PIN1, CUL5, CAMSAP1, EFCAB14, MDM2, MRPL46, APOB, SIGMAR1, RBMXL2, MED14, COL8A2, C11orf58, CSPG5, RAB28, MDC1, HUWE1, DCUN1D2, MRPL11, OSBPL10, MUC7, NRG2, POLDIP3, ZNF22, STAU1, CAMKK2, RNF40, GLG1, LYN, KLF7, PPM1F, PPP1R2C, PYROXD1, ABCA2, HECTD4, CUZD1, HNRNPU, APPBP2, MAT2A
Column: mmc1.pdf-143-ARMCX3

Genes (46): SRP72, PCCB, GPKOW, DCTD, DLK1, DDX23, ERO1A, GLRX3, ESR1, A1CF, NEK1, TIE1, ROPN1B, RBMS3, RUNX1T1, CREB1, AGTR1, MZF1, GCGR, PTPN6, RALGAPA1, ALG5, MAN1B1, SERTAD3, PRKAB1, VBP1, NEU2, MED13L, COIL, ZBTB39, MRPS17, CALCRL, ERAL1, CHCHD2, MRC2, THUMPD2, PHTF1, ATP13A3, SNRNP35, SEC14L3, ZNF654, MRPS31, RAB11FIP2, BUD31, EFNA5, STAG2
Column: mmc1.pdf-144-NDUFS7

Genes (49): NEIL3, CXCL1, SIVA1, TPR, ZNF764, AKR7A2, RPL7, LRRFIP1, CD164, POLR2C, LRRC40, METAP1, PPP2R3C, SNX13, SNX1, PLAUR, PDZRN3, EIF1, VEGFA, SLC25A15, C6orf120, DNPH1, MAPK8IP3, PPP2R5A, TCF4, RNF13, SLC33A1, SMC5, SERINC3, PDIA6, DHX15, TRIM32, BACH1, KPNA1, DAP3, FGFR1, PDPN, NMT2, DEGS1, HOXA6, DYNLRB1, CD84, DNASE1L1, TCAP, KATNB1, MECOM, PEBP1, CYP2C9, DUSP12
Column: mmc1.pdf-145-TRIM13

Genes (50): CCDC59, PTGS1, COX4I1, EIF5, NF2, RNF6, CCR2, NTF3, STAT5B, PKDREJ, NOVA2, CXXC1, PAWR, SEMA3A, RAB30, KIDINS220, PCDHGA8, TOX4, KCNMB3, ACOT8, NUDCD3, NAE1, LGALS14, SMNDC1, ERMP1, KCTD13, PDIA6, PRR14L, EEF1AKMT2, RHOBTB2, NRF1, PPID, CHST8, RPL37, THOC5, AFTPH, PDHA1, RBM25, MYO7A, GORASP2, BTG3, SLC4A4, HADHB, CLCN7, MMP24OS, LDLRAD4, PHF20L1, GCC2, PHF1, RPL15
Column: mmc1.pdf-146-SH3YL1

Genes (43): PFKFB2, LLGL2, MCUR1, SPTBN1, CENPF, PRPSAP2, PIWIL2, HPGD, G3BP1, KCNK2, CLDN10, SLC25A17, PIK3CG, SLC2A5, NCF1, ABCB7, PACSIN3, MRPS18A, MRPL57, HACL2, STX7, KRTAP1-3, SFPQ, BPGM, PLEKHB2, SULT1B1, CLN8, SNRPB2, TBL1X, AMMECR1, ADD2, TBXT, GTF3C2, GPATCH8, ZNF771, POLR1C, NPPC, RPL37A, MYO1E, ZDHHC17, NFASC, TCIRG1, FJX1
Column: mmc1.pdf-147-UQCRC1

Genes (51): DMAC2L, TRIM31, CD200, SLC35D1, ACSM5, ACSL1, LRPPRC, ACTG2, KPNB1, SLC25A31, HYOU1, HNRNPC, RBM26, TRIM2, OR1F1, FAT2, SLC35G2, AKR1C4, SPTBN4, GOT2, GCG, AHCY, CLCF1, GTPBP8, PRDM2, LOX, ARTN, BRIP1, NBPF1, GSPT1, NTS, CERS4, PAIP1, MR1, MAK, ABCG4, CYB5B, LDLRAP1, ARIH1, PARVB, EPHX2, MTX1, UQCRC2, BEGAIN, SRSF5, EPS8, HNRNPA2B1, SIX3, DPEP3, MCM3AP, HRH4
Column: mmc1.pdf-148-RABL3

Genes (45): ILRUN, HSPA4L, BBIP1, C10orf88, SNTG2, STEEP1, PSMG2, SMPD2, GEM, SDF2L1, GNAI3, CACYBP, ANK2, GK, CXCR1, ILF2, CYP4F2, TLCD3A, CCNB2, SART3, UBE2L3, DUSP22, HNRNPD, ACLY, WNT6, SLC52A2, ZBTB10, PSMD6, ZNF480, TAS2R14, ALDOB, PDLIM5, TVP23B, CCDC186, DDO, CREB3L1, FSHR, CASP2, CYTH4, PCGF1, DCUN1D4, DUSP11, ACSL1, SLC7A4, CDH18
Column: mmc1.pdf-149-MOCS1

Genes (32): AP3S1, GPR45, LDAH, ERG28, KCTD5, MUC3B, IFNAR1, SORBS1, TM9SF4, CKB, TMEM260, UTP14A, COX6B1, BAHD1, PEX11B, HAP1, FOXF2, RAB21, PIK3C3, DMWD, RBPJ, CA12, LYVE1, AHCYL1, RCAN1, BMP15, ZHX2, ELOA, CCL13, CREG1, PTGDR, NEK11
Column: mmc1.pdf-150-CNOT4

Genes (43): STAM2, SH3GLB1, PLEKHM2, NXN, DCTN5, PDE4D, FOCAD, DCLK1, EIF4G2, PPP2R5E, UBE2Q1, RAPGEF3, PSMB4, TCEA1, PLPPR2, CRX, TTC28, KLHL28, ZNF148, PQBP1, DOHH, CA1, CHMP1B, TXNDC9, TBCC, CCIN, RNF6, SRPRA, FKBP3, MYBPC1, TRIM68, KRR1, NADK, MMS19, CETN1, GIP, MED13L, DMXL2, PAIP1, UNC119, TGS1, ATP6V1C1, METTL5
Column: mmc1.pdf-151-VDR

Paper: PMC11732233 (part 2 of 6)
